Paper: PMC4915096
Gene lists read by software from the paper's tables and supplementary files (Rummagene). Names were converted to human gene symbols, whatever the organism studied; row order is not kept.

Column: 40303_2016_17_MOESM2_ESM.xls-Analysis_parameters-Unnamed_1
Genes (87): ABCA4, ALAS2, ANGPTL6, AQP1, ASPA, BAIAP3, BASP1, BIRC7, CA12, CAMKV, CARTPT, CBLN2, CLEC7A, CLIC6, CPNE5, CPNE6, CRB2, CRH, CRHR2, DGKK, DLK1, ECRG4, EMID1, EN1, ENPP2, F2R, F5, FAM107A, FAM117A, FOLR1, GABRA2, GABRA5, GABRQ, GDA, GPC5, GPR26, GPX3, HIF3A, HMCN1, IGFBP2, IGFN1, IL33, KCNC2, KCNE2, KCNH5, KCNK5, KCTD4, KL, LARS2, LHX9, MEIS2, MFRP, MSX1, MYBPC1, MYO5B, NDST4, NGEF, PAK6, PNPLA7, PXDN, RASGRF2, SERTM1, SGK1, SHOX2, SIX3, SLC17A6, SLC37A1, SLC5A5, SLC6A11, SLIT1, SLN, SNCG, SST, TAC1, TACR1, TACR3, TAFA1, TCF7L2, TMEM150B, TMEM72, TMPRSS3, TNNI3, TRIM36, TTR, VIP, YES1, ZCCHC12

Column: 40303_2016_17_MOESM2_ESM.xls-Upstream_Regulators-Unnamed_2
Genes (187): ABL1, ACE, ACO1, ACVR1, ADAM12, ADCYAP1, ALAS2, ALX3, APLN, APP, ATF2, BACE1, BDNF, BPTF, BRD2, BRD3, C1QL1, CA9, CARTPT, CCL25, CCL5, CD79A, CD79B, CD8A, CDKN3, CHD4, CLEC11A, CNR1, CNTF, CREB1, CREB5, CRH, CRHBP, CTNNB1, CYP11A1, DIO2, DRD1, EPO, ERBB3, ERBB4, ESR1, ESR2, ETV6, EVX1, FGF19, FGF23, FGFR2, FOLR1, FOS, FOXA1, FOXA2, GABRA1, GATA1, GATA5, GBX2, GDF2, GDNF, GHR, GHRL, GNG2, GPNMB, HBB, HBG1, HES1, HIPK2, HNRNPA2B1, HOXA10, HTR2C, HTR4, HTT, IL10RA, IL11, IL1A, IL1RN, IL6, IL6R, IREB2, ISL1, ITGA5, ITGB4, JUN, KCNE3, KCNK9, KCNMA1, KLF1, LCTL, LEP, LMAN1, LNX2, LRP2, LTBR, MAP2K3, MAPK11, MAPK14, MAPK8, MAPK9, MBD2, MECP2, MEIS1, MESP1, MLLT3, MME, MTA1, MYOD1, NAP1L1, NCOA6, NEB, NEUROG1, NEUROG3, NFE2L2, NFKBIA, NFYC, NGF, NKX2-1, NOTCH1, NPY, NPY2R, NR3C1, NRG1, NTF3, OTP, OTX1, OTX2, OXT, P2RY14, PAX9, PBX1, PCBP1, PCSK2, PDE10A, PDX1, PDZK1, POU4F1, POU5F2, PPP3R1, PPP5C, PRDM16, PRKACB, PRKAG3, PRKCG, PSEN1, PSEN2, PTEN, PTPN11, PTPRS, PTTG1IP, RAP1A, RBBP4, RBBP7, RCOR1, RELB, REST, RHO, RYBP, S100A8, S100A9, SCGN, SCT, SECISBP2, SEPHS1, SERPIND1, SIM1, SLC18A2, SLCO1C1, SMARCA1, SOD1, SOX8, SPOP, SREBF1, SRF, STAR, TAC1, TCF4, TGFB1, TLE4, TLE5, TLX1, TLX3, TNF, TNNI1, TRH, TRIM28, TRPA1, TSHB, TSHR, VSX1, ZFP57
